Source: Rummagene, which extracts columns of genes from supplementary tables. Genes are given as human symbols even where the study used another organism, and not in the table's order.

Genes (21): MKLN1, CLTA, PAK1, PKN2, NARS2, SENP6, CEP128, UIMC1, NUP98, CYP24A1, SEC31A, EEFSEC, NCOR2, EPB41, ARHGAP10, TUT7, RARS1, CDK14, ASPH, ZNF652, SNX27
Column: 12935_2022_2618_MOESM1_ESM.xlsx-up_T_vs_N-Unnamed_2
Caption: data indicated that 22 circRNAs were upregulated and 23 circRNAs were downregulated (Additional file **1**)  Additional file 1: High-throughput sequencing detection show the different expression of circRNA from three NSCLC and three adjacent normal tissue samples

Genes (21): FKBP8, GSPT1, DENND5B, CALCRL, CRPPA, MCTP2, TAF2, LIN54, MAGI2, MYH10, PARP8, ITGA8, GLIS3, LINS1, SCLT1, CARF, ESYT2, STK33, ZDHHC20, ZNF362, LRRFIP2
Column: 12935_2022_2618_MOESM1_ESM.xlsx-down_T_vs_N-Unnamed_2

Paper: PMC9210757
